Gene lists read by software from the paper's tables and supplementary files (Rummagene). Names were converted to human gene symbols, whatever the organism studied; row order is not kept.

Genes (10): APOA2, FGF19, HDGFL1, HOXC12, MAGEA1, MAGEA12, MAGEA3, MAGEA4, MAGEA6, VCX2
Column: ABR-12-52.nxml--Gene
Caption: (1019/1839) of all genes. Most of the top ten up-regulated DEGs were CTA genes [**Table 1**]  Top ten up-regulated and differentially-expressed genes in stomach adenocarcinoma tissues of The Cancer Genome AtlasMAGEA12MAGEA4MAGEA6MAGEA3HDGFL1FGF19VCX2APOA2MAGEA1HOXC12

Paper: PMC10086657
